Paper: PMC8948164
Source: Rummagene, which extracts columns of genes from supplementary tables. Genes are given as human symbols even where the study used another organism, and not in the table's order.

Column: mmc4.xlsx-Sheet1-Table_S3_Genes_selected_in_the_groups_Autosomal_Recessive_Autosomal_Dominant_and_Somatic
Caption: and 79.6% for the autosomal-dominant and the somatic classes, respectively, Figures S5B and S5C, **Table S3**  Table S3. Genes selected in the groups Autosomal Recessive, Autosomal Dominant, and Somatic
Genes (238): ABCA1, ABCA3, ABCB11, ACAD9, ACADM, ACADS, ACADVL, ACAT1, ACO2, ADA, ADA2, ADAMTS13, ADGRG1, ADSL, AFG2A, AGA, AGXT, AHI1, AICDA, ALDH3A2, ALDH7A1, ALG1, ALG3, ALOX12B, ALOXE3, AMT, ARG1, ARL6, ARSA, ARSB, ASAH1, ASL, ASNS, ASPA, ASS1, ATP7B, BBS10, BCHE, BCKDHA, BCKDHB, BCS1L, BTD, CANT1, CBS, CC2D2A, CFAP410, CHRND, CLDN16, CLN3, CLN5, CLN8, CLPB, CNGA3, CP, CPLANE1, CPS1, CPT1A, CTNS, CTSA, CTSC, CTSK, CUBN, CYB5R3, CYP17A1, CYP1B1, CYP21A2, CYP27A1, CYP27B1, CYP4F22, CYP4V2, CYP7B1, DARS1, DARS2, DBT, DDC, DHCR7, DLD, DPAGT1, DYNC2H1, DYSF, EARS2, ECHS1, EIF2B2, EIF2B5, EPM2A, ERCC2, ETFDH, ETHE1, F7, FA2H, FAH, FANCA, FARS2, FBP1, FBXL4, FKRP, FMO3, G6PC1, GAA, GALC, GALE, GALNS, GALT, GAMT, GBE1, GCDH, GFM1, GGCX, GLB1, GLDC, GMPPB, GNPTAB, GNRHR, GRHPR, GUSB, HADHA, HADHB, HARS2, HEXA, HEXB, HGD, HGSNAT, HOGA1, HSD17B3, HSD17B4, IDUA, IFT172, IGHMBP2, INPP5E, ITGB2, IVD, JAK3, KCNJ1, KCNV2, KCTD7, LARS2, LCAT, LIG4, LIPA, MC2R, MCCC1, MCCC2, MCOLN1, MERTK, MLC1, MMAA, MMAB, MMACHC, MMUT, MPV17, MTO1, MUTYH, MYO15A, NAGLU, NARS2, NDUFS1, NDUFS8, NDUFV1, NEU1, NIPAL4, NMNAT1, NPC1, NPHS1, NPHS2, OAT, OCA2, OSGEP, OTOF, PAH, PANK2, PCCA, PCCB, PDE6C, PDHB, PHGDH, PHYH, PIGV, PKHD1, PLA2G6, PMM2, PNPLA1, PNPLA6, PNPT1, POLR1C, POLR3A, POLR3B, POMGNT1, POMT1, PPT1, PRF1, PTPN23, PTS, PYCR1, PYGM, RAG1, RAG2, RAPSN, RARS2, RFT1, SEC23B, SERPINA1, SGCA, SGSH, SLC12A3, SLC19A3, SLC22A5, SLC25A15, SLC26A2, SLC26A3, SLC26A4, SLC46A1, SLC4A11, SLC52A2, SLC52A3, SLC7A7, SMARCAL1, SMO, SMPD1, STAR, SUMF1, TBCD, TG, TGM1, TH, TK2, TMEM67, TMPRSS3, TOE1, TPP1, TRMU, TULP1, TYMP, UGDH, UROS, USH2A, VDR, WDR19, YARS2

Column: mmc4.xlsx-Sheet1-Unnamed_3
Genes (222): ABCC9, ABL1, ACTA2, ACTB, ACTC1, ACTG1, ACTG2, ACTN1, ACVRL1, ADCY5, APOA1, APP, ATL1, ATP1A2, ATP1A3, AVP, BEST1, BICD2, BMPR2, CACNA1A, CACNA1E, CALM1, CALM2, CAMK2A, CARD14, CBL, CDC42, CDK13, CDKN2A, CHD2, CHD3, CHD4, CHD7, COCH, COL10A1, COL1A1, COL2A1, COL4A1, COL5A1, COMP, CREBBP, CRX, CSNK2A1, CYFIP2, DNAJB6, DYNC1H1, DYRK1A, EBF3, EEF1A2, EGFR, ELANE, EPHB4, ERBB3, EXT1, EZH2, FBN1, FBN2, FBXO11, FGF8, FOXC1, FOXF1, FOXG1, FOXP1, FUS, GABRA1, GABRB2, GABRB3, GABRG2, GATA2, GATA4, GFAP, GJA8, GLUD1, GNAO1, GRIN2A, GRIN2B, GUCA1A, HBA2, HECW2, HMBS, HNF1B, HNF4A, HNRNPA1, HSPB1, IFIH1, IKZF1, INF2, IRF6, JAG1, KCNA1, KCNA2, KCNB1, KCND3, KCNH1, KCNH2, KCNJ2, KCNQ2, KCNQ3, KCNQ4, KCNT1, KCTD1, KIF5A, KMT2A, KMT2D, KRT16, KRT17, KRT6A, KRT9, LMX1B, LRRK2, MAF, MAFB, MAP2K2, MED13L, MEF2C, MSH2, MSH6, MYH9, MYL2, MYOC, MYT1L, NF1, NFE2L2, NFIX, NIPBL, NKX2-1, NKX2-5, NLRP3, NOG, NOTCH1, NOTCH3, NR2F1, NR5A1, NSD1, PAFAH1B1, PAX6, PDGFRB, PIK3R1, PIK3R2, PITX2, PKD1, PKD2, PPP1CB, PPP2CA, PPP2R5D, PRKAG2, PRKCG, PRNP, PRPF8, PSEN1, PURA, RAC1, RAF1, RBM20, RERE, RET, RIT1, RUNX1, RYR2, SATB2, SCN1A, SCN2A, SCN8A, SDHB, SDHD, SETBP1, SETD5, SH3BP2, SHANK3, SHH, SKI, SLC40A1, SLC6A1, SMAD3, SMARCA2, SMARCA4, SMCHD1, SNRNP200, SOS1, SOX10, SOX9, SPAST, SPECC1L, SPOP, SPTAN1, STAT3, STXBP1, SYNGAP1, TARDBP, TBL1XR1, TBX5, TCF4, TFAP2A, TGFB2, TGFBI, TGFBR1, THAP1, TINF2, TNFRSF1A, TNNT2, TP63, TPM1, TPM2, TRIO, TRPS1, TRPV4, TRRAP, TTR, TUBA1A, TUBB, TUBB2A, TUBB2B, TUBB3, TUBB4A, TWIST1, UBE3A, UBIAD1, UMOD, VCP, ZBTB18, ZBTB20, ZEB2

Column: mmc4.xlsx-Sheet1-Unnamed_5
Genes (35): APC, BRAF, CTNNB1, DICER1, DNMT3A, ERBB2, FAS, FGFR1, FGFR2, FLT3, FLT4, GNAS, GNB1, HRAS, KIT, KRAS, MAP2K1, MEN1, MET, MTOR, MYC, NRAS, PIK3CA, PTEN, PTPN11, RB1, RHOA, SF3B1, SMAD4, SMARCB1, STK11, TGFBR2, TP53, TSC2, WT1

Column: mmc3.xlsx-Sheet1-Unnamed_3
Caption: Table S2. Information on PLP or BLB clusters and their score, including the type of variant considered (PLP or BLB), the isoform, the gene name, the fraction of variants located inside clusters, the fraction of transcript covered by clusters, the Clustering Score, the ORs for the enrichment of variants inside versus outside the clusters, and the p value (and FDR corrected p value) from the permutation test on the Clustering Score
Genes (2357): AAAS, AARS1, ABAT, ABCA1, ABCA12, ABCA3, ABCA4, ABCB11, ABCB4, ABCB6, ABCB7, ABCC2, ABCC6, ABCC8, ABCC9, ABCD1, ABCD4, ABCG5, ABCG8, ABHD12, ABL1, ACAD9, ACADM, ACADS, ACADVL, ACAN, ACAT1, ACE, ACER3, ACO2, ACOX1, ACP5, ACSF3, ACSL4, ACTA1, ACTA2, ACTB, ACTC1, ACTG1, ACTG2, ACTL6B, ACTN1, ACTN2, ACVR1, ACVRL1, ACY1, ADA, ADA2, ADAM10, ADAM22, ADAM9, ADAMTS10, ADAMTS13, ADAMTS18, ADAMTSL2, ADAMTSL4, ADAR, ADARB1, ADCY5, ADGRG1, ADGRG6, ADGRV1, ADK, ADNP, ADPRS, ADSL, ADSS1, AFF2, AFF4, AFG2A, AFG2B, AFG3L2, AGA, AGBL5, AGL, AGPAT2, AGRN, AGTPBP1, AGTR1, AGXT, AHCY, AHDC1, AHI1, AICDA, AIFM1, AIP, AIPL1, AIRE, AK1, AK2, AKAP9, AKR1C2, AKR1D1, AKT1, AKT2, AKT3, ALAD, ALAS2, ALB, ALDH18A1, ALDH1A3, ALDH3A2, ALDH4A1, ALDH5A1, ALDH6A1, ALDH7A1, ALG1, ALG11, ALG12, ALG13, ALG3, ALG6, ALG9, ALK, ALMS1, ALOX12B, ALOXE3, ALPL, ALS2, ALX4, AMELX, AMMECR1, AMN, AMPD2, AMT, ANG, ANK2, ANK3, ANKRD11, ANO10, ANO3, ANO5, ANOS1, ANTXR1, ANTXR2, ANXA11, AP1B1, AP2S1, AP3B1, AP4B1, AP4M1, AP4S1, AP5Z1, APC, APC2, APOA1, APOB, APOE, APP, APRT, AQP2, AR, ARF1, ARG1, ARHGAP21, ARHGDIA, ARHGEF10, ARHGEF18, ARHGEF9, ARID1A, ARID1B, ARL13B, ARL6, ARMC5, ARMC9, ARPC1B, ARSA, ARSB, ARSG, ARSL, ARX, ASAH1, ASH1L, ASL, ASNS, ASPA, ASPH, ASPM, ASS1, ASXL1, ASXL2, ASXL3, ATAD3A, ATF6, ATIC, ATL1, ATM, ATP13A2, ATP1A1, ATP1A2, ATP1A3, ATP2A1, ATP2A2, ATP2B2, ATP5F1A, ATP6V0A4, ATP6V1A, ATP6V1B1, ATP7A, ATP7B, ATP8A2, ATR, ATRX, AUH, AUTS2, AVP, AVPR2, AXIN2, B3GALNT2, B3GAT3, B4GALNT1, B9D1, BAG3, BAP1, BARD1, BAX, BAZ2B, BBS10, BBS12, BBS2, BBS4, BBS5, BBS7, BBS9, BCHE, BCKDHA, BCKDHB, BCL10, BCL11A, BCL11B, BCOR, BCS1L, BDNF, BDP1, BEST1, BFSP1, BFSP2, BICD2, BIN1, BIVM-ERCC5, BLK, BLM, BLTP1, BMP1, BMP4, BMPR1A, BMPR1B, BMPR2, BMS1, BNC2, BPGM, BPTF, BRAF, BRAT1, BRCA1, BRCA2, BRF1, BRIP1, BRPF1, BRSK2, BRWD3, BSCL2, BSND, BTD, BTG4, BTK, C12orf57, C1QA, C1QTNF5, C2CD3, C5, CA1, CA12, CA2, CA8, CACNA1A, CACNA1C, CACNA1D, CACNA1E, CACNA1F, CACNA1G, CACNA1H, CACNA1S, CACNA2D2, CACNB2, CAD, CALM1, CALM2, CALM3, CAMK2A, CAMK2B, CAMK2G, CAMTA1, CANT1, CAPN1, CAPN3, CARD11, CARD14, CARD9, CARMIL2, CARS1, CARS2, CASK, CASP10, CASP8, CASQ2, CASR, CAV3, CBL, CBS, CC2D2A, CCDC22, CCDC40, CCDC78, CCDC88C, CCM2, CCN6, CCND2, CCNO, CD19, CD2AP, CD40LG, CD46, CD55, CD59, CDAN1, CDC14A, CDC42, CDC42BPB, CDC45, CDC73, CDH1, CDH2, CDH23, CDH3, CDHR1, CDIN1, CDK10, CDK13, CDK19, CDK5RAP2, CDK8, CDKL5, CDKN1C, CDKN2A, CDON, CDT1, CEACAM16, CEBPA, CELSR2, CENPE, CEP112, CEP120, CEP152, CEP164, CEP290, CEP41, CEP57, CEP78, CEP83, CEP85L, CERS3, CERT1, CFAP300, CFAP410, CFAP418, CFAP43, CFAP44, CFB, CFH, CFI, CFP, CFTR, CHD2, CHD3, CHD4, CHD7, CHD8, CHEK2, CHKB, CHM, CHN1, CHRDL1, CHRNA1, CHRNA2, CHRNA4, CHRNB1, CHRNB2, CHRND, CHRNE, CHRNG, CHST14, CHST3, CIB2, CIC, CIT, CLCN1, CLCN2, CLCN4, CLCN5, CLCN7, CLCNKB, CLDN14, CLDN16, CLDN19, CLHC1, CLN3, CLN5, CLN6, CLN8, CLPB, CLTC, CLTCL1, CNGA1, CNGA3, CNGB1, CNGB3, CNNM2, CNNM4, CNOT1, CNOT3, CNOT9, CNP, CNPY3, CNTNAP1, COASY, COCH, COG4, COG5, COG6, COL10A1, COL11A1, COL11A2, COL12A1, COL13A1, COL17A1, COL18A1, COL1A1, COL1A2, COL27A1, COL2A1, COL3A1, COL4A1, COL4A2, COL4A3, COL4A4, COL4A5, COL4A6, COL5A1, COL5A2, COL6A1, COL6A2, COL6A3, COL7A1, COL9A2, COLEC11, COLQ, COMP, COPA, COQ2, COQ4, COQ6, COQ7, COQ8A, COQ8B, COX15, COX20, CP, CPAMD8, CPAP, CPLANE1, CPOX, CPS1, CPT1A, CPT1C, CPT2, CRB1, CRB2, CREBBP, CRLF1, CRPPA, CRX, CRYAA, CRYAB, CRYGC, CRYGD, CSF1R, CSF2RA, CSF3R, CSGALNACT1, CSNK2A1, CSNK2B, CSPP1, CSRP3, CTC1, CTCF, CTLA4, CTNNA1, CTNNA3, CTNNB1, CTNND1, CTNND2, CTNS, CTSA, CTSC, CTSF, CTSK, CTU2, CUBN, CUL3, CUL4B, CUL7, CUX2, CWF19L1, CYB5R3, CYBA, CYBB, CYBC1, CYFIP2, CYLD, CYP11A1, CYP11B1, CYP11B2, CYP17A1, CYP19A1, CYP1B1, CYP21A2, CYP27A1, CYP27B1, CYP2U1, CYP4F22, CYP4V2, CYP7B1, D2HGDH, DAG1, DARS1, DARS2, DAXX, DBH, DBT, DCC, DCDC2, DCHS1, DCLRE1C, DCTN1, DCX, DDC, DDHD1, DDHD2, DDR2, DDX11, DDX3X, DDX41, DDX59, DDX6, DEAF1, DEGS1, DENND5A, DEPDC5, DES, DGAT1, DGUOK, DHCR7, DHH, DHTKD1, DHX16, DHX30, DHX37, DIAPH1, DICER1, DIS3L2, DKC1, DLAT, DLD, DLG3, DLL3, DLL4, DMD, DMXL2, DNA2, DNAAF1, DNAAF11, DNAAF3, DNAAF4, DNAAF5, DNAH1, DNAH11, DNAH17, DNAH2, DNAH5, DNAH7, DNAH8, DNAH9, DNAI1, DNAI2, DNAJB6, DNAJC21, DNAJC6, DNM1L, DNM2, DNMT1, DNMT3A, DNMT3B, DOCK2, DOCK6, DOCK7, DOCK8, DOK7, DPAGT1, DPF2, DPH1, DPM1, DPM3, DPP6, DPYD, DPYS, DRAM2, DSC2, DSE, DSG1, DSG2, DSG4, DSP, DSPP, DST, DTNA, DUOX2, DVL3, DYM, DYNC1H1, DYNC1I2, DYNC2H1, DYNC2I1, DYNC2I2, DYNC2LI1, DYRK1A, DYSF, EARS2, EBF3, EBP, ECEL1, ECHS1, ECM1, EDA, EDAR, EDARADD, EDN3, EDNRB, EED, EEF1A2, EEF1D, EFHC1, EFL1, EFNB1, EFTUD2, EGF, EGFR, EGR2, EHHADH, EHMT1, EIF2AK3, EIF2AK4, EIF2B2, EIF2B3, EIF2B4, EIF2B5, ELAC2, ELANE, ELN, ELOC, ELOVL4, ELP1, ELP2, EMC1, EMD, ENAM, ENG, ENPP1, ENTPD1, EOGT, EP300, EPAS1, EPB41, EPB41L1, EPB42, EPCAM, EPG5, EPHA2, EPHB2, EPHB4, EPM2A, ERBB2, ERBB3, ERBB4, ERCC2, ERCC4, ERCC5, ERCC6, ERCC8, ERF, ERLEC1, ERLIN1, ERLIN2, ERMARD, ESCO2, ESPN, ESR1, ESRP1, ETFA, ETFB, ETFDH, ETHE1, ETV6, EVC, EVC2, EXT1, EXT2, EYA1, EYS, EZH2, F10, F11, F13A1, F2, F5, F7, F8, F9, FA2H, FAH, FAM111A, FAM111B, FAM161A, FAM20C, FAN1, FANCA, FANCB, FANCC, FANCD2, FANCE, FANCG, FANCI, FARS2, FAS, FASTKD2, FAT1, FAT4, FBLN5, FBN1, FBN2, FBP1, FBXL4, FBXO11, FBXO38, FBXO7, FBXW7, FCHO1, FDXR, FECH, FERMT1, FERRY3, FGA, FGB, FGD1, FGD4, FGF10, FGF14, FGF23, FGF3, FGF8, FGFR1, FGFR2, FGFR3, FGFR4, FGG, FH, FHL1, FIG4, FKBP10, FKRP, FKTN, FLAD1, FLCN, FLI1, FLNA, FLNB, FLNC, FLT3, FLT4, FLVCR1, FLVCR2, FMN2, FMO3, FMR1, FN1, FOLR1, FOXC1, FOXC2, FOXF1, FOXG1, FOXH1, FOXL2, FOXN1, FOXP1, FOXP2, FOXP3, FRAS1, FREM1, FREM2, FRMD7, FRMPD4, FSHR, FTCD, FTO, FTSJ1, FUCA1, FUS, FUT8, FXN, FYCO1, FZD6, G6PC1, G6PC3, G6PD, GAA, GABBR2, GABRA1, GABRA2, GABRB2, GABRB3, GABRG2, GALC, GALE, GALNS, GALNT2, GALT, GAMT, GAN, GANAB, GATA1, GATA2, GATA3, GATA4, GATA6, GATAD2B, GATM, GBA1, GBA2, GBE1, GCDH, GCH1, GCK, GCM2, GCNT2, GDAP1, GDF5, GEMIN4, GFAP, GFI1B, GFM1, GFM2, GGCX, GH1, GHR, GHRHR, GIPC3, GJA1, GJA3, GJA5, GJA8, GJB1, GJB2, GJB3, GJB6, GJC2, GK, GLA, GLB1, GLDC, GLDN, GLI2, GLI3, GLIS3, GLRA1, GLRB, GLS, GLUD1, GLUL, GM2A, GMNN, GMPPB, GNAI2, GNAL, GNAO1, GNAS, GNAT1, GNAT2, GNB1, GNB5, GNE, GNPAT, GNPTAB, GNPTG, GNRHR, GORAB, GP1BA, GP1BB, GP6, GPAA1, GPC3, GPI, GPIHBP1, GPR143, GPR179, GPSM2, GPT2, GREB1L, GRHL2, GRHL3, GRHPR, GRIA2, GRIA3, GRIA4, GRID2, GRIK2, GRIN1, GRIN2A, GRIN2B, GRIN2D, GRIP1, GRK1, GRM1, GRM6, GRM7, GRN, GSN, GTPBP3, GUCA1A, GUCY1A1, GUCY2C, GUCY2D, GUSB, GYG1, GYS2, H1-4, H6PD, HACE1, HADH, HADHA, HADHB, HARS1, HARS2, HBA2, HBB, HCFC1, HCN1, HCN4, HDAC4, HDAC8, HECW2, HELLS, HEPACAM, HERC1, HERC2, HES7, HEXA, HEXB, HFE, HGD, HGSNAT, HIBCH, HIVEP1, HIVEP2, HK1, HLCS, HMBS, HMGCL, HNF1A, HNF1B, HNF4A, HNRNPA1, HNRNPH1, HNRNPH2, HNRNPK, HNRNPU, HOGA1, HOXD13, HPD, HPGD, HPRT1, HPS1, HPS3, HPS4, HPS5, HPS6, HPSE2, HR, HRAS, HSD17B10, HSD17B3, HSD17B4, HSD3B2, HSD3B7, HSF4, HSPB1, HSPD1, HSPG2, HTRA1, HUWE1, HYCC1, HYDIN, IARS1, IARS2, IBA57, IDH1, IDH2, IDH3B, IDS, IDUA, IFIH1, IFNGR1, IFT122, IFT140, IFT172, IFT27, IFT43, IFT52, IFT54, IFT80, IFT81, IGF1, IGF1R, IGF2, IGFALS, IGHMBP2, IGSF1, IHH, IKBKB, IKBKG, IKZF1, IL10RA, IL12RB1, IL17RA, IL21R, IL2RA, IL2RG, IL6ST, IL7R, ILDR1, IMPDH1, IMPG2, INF2, ING1, INPP5E, INPP5K, INPPL1, INS, INS-IGF2, INSR, INTS1, INVS, IQSEC2, IRF2BPL, IRF6, ITGA2B, ITGB2, ITGB3, ITGB4, ITGB6, ITPA, ITPR1, IVD, IYD, JAG1, JAK1, JAK2, JAK3, JAM2, JAM3, JMJD1C, JUP, KANK1, KANSL1, KARS1, KAT6A, KAT6B, KATNIP, KBTBD13, KCNA1, KCNA2, KCNA5, KCNB1, KCNC1, KCND3, KCNE1, KCNH1, KCNH2, KCNJ1, KCNJ10, KCNJ11, KCNJ13, KCNJ2, KCNJ5, KCNMA1, KCNN2, KCNN3, KCNQ1, KCNQ2, KCNQ3, KCNQ4, KCNQ5, KCNT1, KCNV2, KCTD1, KCTD7, KDM1A, KDM5B, KDM5C, KDM6A, KDR, KIAA0586, KIAA1549, KIF11, KIF14, KIF1A, KIF1B, KIF21A, KIF22, KIF2A, KIF5A, KIF7, KIT, KITLG, KL, KLF1, KLF11, KLF6, KLHL3, KLHL40, KLHL41, KLHL7, KLKB1, KMT2A, KMT2B, KMT2C, KMT2D, KMT2E, KMT5B, KNL1, KRAS, KRIT1, KRT1, KRT10, KRT13, KRT14, KRT16, KRT17, KRT2, KRT4, KRT5, KRT6A, KRT74, KRT83, KRT9, KYNU, L1CAM, L2HGDH, LACC1, LAMA1, LAMA2, LAMA3, LAMA4, LAMA5, LAMB1, LAMB2, LAMB3, LAMC3, LAMP2, LARGE1, LARP7, LARS1, LARS2, LAS1L, LBR, LCA5, LCAT, LCT, LDB3, LDLR, LDLRAP1, LEMD3, LEPR, LFNG, LGI1, LGI4, LHCGR, LHX3, LHX4, LIAS, LIFR, LIG4, LINGO1, LINS1, LIPA, LITAF, LMNA, LMOD3, LMX1B, LOC102723475, LOC102724594, LOC102724652, LONP1, LOX, LOXHD1, LPAR6, LPIN2, LPL, LRAT, LRBA, LRIG2, LRIT3, LRP1, LRP2, LRP4, LRP5, LRP6, LRPPRC, LRRK2, LRSAM1, LRTOMT, LSS, LTBP2, LYST, LZTFL1, LZTR1, MADD, MAF, MAFB, MAG, MAGED2, MAGT1, MAK, MALT1, MAN1B1, MANBA, MAOA, MAP2K1, MAP2K2, MAP3K1, MAP3K7, MAPK1, MAPK8IP3, MAPKBP1, MAPRE2, MAPT, MASP1, MAT1A, MATR3, MAX, MBTPS2, MC1R, MC2R, MC4R, MCCC1, MCCC2, MCFD2, MCM8, MCOLN1, MCPH1, MDH2, MECOM, MECP2, MECR, MED12, MED13, MED13L, MED17, MED23, MEF2C, MEFV, MEGF10, MEGF8, MEIS2, MEN1, MERTK, MESP2, MET, MFAP5, MFN2, MFRP, MFSD2A, MFSD8, MGAT2, MICALL2, MICU1, MID1, MIP, MIPEP, MITF, MKKS, MKS1, MLC1, MLH1, MLPH, MLYCD, MMAA, MMAB, MMACHC, MMADHC, MME, MMP2, MMUT, MNX1, MOCOS, MOCS1, MOCS2, MOGS, MORC2, MPDU1, MPDZ, MPL, MPV17, MPZ, MRAS, MRE11, MRPS22, MSH2, MSH6, MSL3, MSTO1, MSX1, MTFMT, MTHFD1, MTHFR, MTIF2, MTM1, MTMR2, MTO1, MTOR, MTR, MTRFR, MTRR, MTTP, MUSK, MUTYH, MVK, MYBPC1, MYBPC3, MYC, MYCN, MYD88, MYH11, MYH14, MYH2, MYH3, MYH6, MYH7, MYH7B, MYH8, MYH9, MYL11, MYL2, MYL3, MYLK, MYLK2, MYO15A, MYO16, MYO3A, MYO5A, MYO5B, MYO6, MYO7A, MYO9A, MYOC, MYRF, MYT1L, NAA10, NAA15, NAGA, NAGLU, NAGS, NALCN, NARS2, NAXD, NBAS, NBEA, NBEAL2, NCAPD3, NCF1, NCF2, NCSTN, NDP, NDUFA10, NDUFAF3, NDUFAF5, NDUFAF6, NDUFB8, NDUFS1, NDUFS2, NDUFS4, NDUFS7, NDUFS8, NDUFV1, NEB, NEDD4L, NEK1, NEK8, NEK9, NEU1, NEXN, NF1, NF2, NFASC, NFE2L2, NFIA, NFIB, NFIX, NFKB1, NFKB2, NFKBIA, NGLY1, NHEJ1, NHLRC1, NHS, NIN, NIPAL4, NIPBL, NKX2-1, NKX2-5, NLGN3, NLRC4, NLRP1, NLRP12, NLRP3, NLRP7, NMNAT1, NNT, NOBOX, NOD2, NODAL, NOG, NONO, NOTCH1, NOTCH2, NOTCH3, NPC1, NPHP1, NPHP3, NPHP4, NPHS1, NPHS2, NPR2, NR0B1, NR2E3, NR2F1, NR2F2, NR3C1, NR3C2, NR5A1, NRAS, NRL, NSD1, NSD2, NSDHL, NSUN2, NT5C3A, NTHL1, NTRK1, NTRK2, NUBPL, NUP107, NUP93, NUS1, NYX, OAT, OBSCN, OBSL1, OCA2, OCLN, OCRL, ODAD1, ODAD2, OFD1, OGDHL, OGT, OLFML2B, OPA1, OPA3, OPHN1, OPLAH, OPTN, ORAI1, ORC1, ORC4, OSGEP, OSMR, OTC, OTOA, OTOF, OTOG, OTX2, OXCT1, P2RX2, P2RY12, P3H2, P4HA2, PACS1, PAFAH1B1, PAH, PAK1, PAK3, PALB2, PANK2, PAPSS2, PARD3, PARN, PAX2, PAX3, PAX6, PAX7, PAX8, PAX9, PBX1, PC, PCARE, PCCA, PCCB, PCDH15, PCDH19, PCNT, PCSK1, PCSK9, PCYT1A, PCYT2, PDE10A, PDE1C, PDE3A, PDE4D, PDE6A, PDE6B, PDE6C, PDE8B, PDGFB, PDGFRA, PDGFRB, PDHA1, PDHB, PDHX, PDSS1, PDX1, PDYN, PDZD7, PEPD, PER3, PEX1, PEX10, PEX12, PEX2, PEX26, PEX5, PEX6, PFKM, PGAP2, PGAP3, PGM1, PGM3, PHACTR1, PHEX, PHF21A, PHF6, PHF8, PHGDH, PHIP, PHKA1, PHKA2, PHKG2, PHOX2B, PHYH, PI4KA, PIBF1, PIEZO1, PIEZO2, PIGA, PIGG, PIGN, PIGO, PIGT, PIGV, PIGW, PIK3CA, PIK3CD, PIK3R1, PIK3R2, PIKFYVE, PINK1, PITX2, PJVK, PKD1, PKD1L1, PKD2, PKHD1, PKLR, PKP2, PLA2G6, PLAA, PLCB1, PLCB4, PLCE1, PLCG2, PLCZ1, PLD1, PLEC, PLEKHG2, PLEKHG5, PLG, PLOD1, PLOD2, PLOD3, PLP1, PLXNA1, PLXNA2, PLXNA3, PMM2, PMP22, PMPCA, PMS2, PNKD, PNKP, PNP, PNPLA1, PNPLA2, PNPLA6, PNPO, PNPT1, POGZ, POLA1, POLD1, POLE, POLG, POLH, POLK, POLR1A, POLR1B, POLR1C, POLR2A, POLR3A, POLR3B, POMGNT1, POMGNT2, POMK, POMT1, POMT2, POP1, POPDC1, POR, PORCN, POU1F1, POU3F3, POU3F4, POU4F3, PPARG, PPCS, PPOX, PPP1CB, PPP2CA, PPP2R1A, PPP2R5C, PPP2R5D, PPP3CA, PPT1, PQBP1, PRDM16, PRDM5, PRF1, PRICKLE1, PRKAG2, PRKAR1A, PRKCD, PRKCG, PRKN, PRLR, PRMT7, PRNP, PROC, PROKR2, PROM1, PROP1, PRORP, PROS1, PRPF3, PRPF31, PRPF8, PRPH2, PRPS1, PRRT2, PRUNE1, PSAP, PSEN1, PSEN2, PSENEN, PSMB8, PSPH, PSTPIP1, PTCH1, PTCH2, PTCHD1, PTEN, PTH1R, PTHLH, PTPN11, PTPN23, PTRH2, PTS, PUF60, PUM1, PURA, PUS1, PUS3, PUS7, PXDN, PYCR1, PYCR2, PYGM, PYROXD1, QDPR, QRICH1, RAB18, RAB27A, RAB28, RAB3GAP1, RAB3GAP2, RAC1, RAD21, RAD50, RAD51, RAD51C, RAD51D, RAD54L, RAD9B, RAF1, RAG1, RAG2, RAI1, RALGAPA1, RANBP2, RAPSN, RARB, RARS2, RASA1, RASGRP1, RASGRP2, RB1, RBBP8, RBCK1, RBFOX1, RBM10, RBM20, RBP4, RBPJ, RDH12, RDH5, RDX, REEP1, REEP6, RELA, RELN, RERE, RET, REV3L, RFT1, RFWD3, RFX6, RFXANK, RHAG, RHBDF2, RHD, RHO, RHOA, RHOBTB2, RINT1, RIPK1, RIT1, RLBP1, RLIM, RMND1, RNASEH1, RNASEH2A, RNF213, RNF216, RNF6, ROBO2, ROBO3, ROBO4, ROR2, RORA, RORB, ROS1, RP1, RP1L1, RP2, RPE65, RPGR, RPGRIP1, RPGRIP1L, RPL10, RPL13, RPL15, RPL35A, RPL5, RPS19, RPS24, RPS26, RPS29, RPS6KA3, RPS6KC1, RPSA, RRM2B, RS1, RSPH1, RSPH4A, RSPO4, RTEL1, RTN2, RTN4IP1, RTTN, RUNX1, RUNX1T1, RUNX2, RXYLT1, RYR1, RYR2, SACS, SAG, SALL1, SALL4, SAMD9, SAMD9L, SAMHD1, SAR1B, SARS2, SASH1, SATB2, SBF1, SBF2, SC5D, SCAPER, SCARB2, SCARF2, SCN10A, SCN11A, SCN1A, SCN1B, SCN2A, SCN3A, SCN4A, SCN5A, SCN8A, SCN9A, SCNN1A, SCNN1B, SCO2, SCYL1, SDHA, SDHAF2, SDHB, SDHC, SDHD, SEC23B, SEC24D, SECISBP2, SELENBP1, SEMA4A, SEPSECS, SEPTIN9, SERAC1, SERPINA1, SERPINC1, SERPINF1, SERPING1, SERPINI1, SET, SETBP1, SETD1A, SETD2, SETD5, SETX, SF3B1, SFTPB, SFTPC, SGCA, SGCD, SGCE, SGCG, SGO1, SGSH, SH2D1A, SH3BP2, SH3PXD2B, SH3TC2, SHANK3, SHH, SHOC2, SHOX, SHROOM4, SI, SIGMAR1, SIK1, SIL1, SIN3A, SIX1, SIX3, SKI, SKIC2, SKIC3, SLC10A7, SLC11A2, SLC12A1, SLC12A2, SLC12A3, SLC12A5, SLC13A3, SLC16A1, SLC16A2, SLC19A2, SLC19A3, SLC1A2, SLC1A3, SLC1A4, SLC20A2, SLC22A5, SLC24A1, SLC24A4, SLC24A5, SLC25A1, SLC25A11, SLC25A13, SLC25A15, SLC25A19, SLC25A22, SLC25A26, SLC25A38, SLC25A4, SLC25A46, SLC26A1, SLC26A2, SLC26A3, SLC26A4, SLC26A5, SLC27A4, SLC29A3, SLC2A1, SLC2A10, SLC2A2, SLC2A9, SLC30A10, SLC33A1, SLC34A1, SLC34A3, SLC35A2, SLC35C1, SLC38A8, SLC39A14, SLC39A4, SLC39A8, SLC3A1, SLC40A1, SLC46A1, SLC4A1, SLC4A11, SLC4A4, SLC52A2, SLC52A3, SLC5A2, SLC5A5, SLC5A7, SLC6A1, SLC6A3, SLC6A5, SLC6A8, SLC6A9, SLC7A7, SLC7A9, SLC9A3, SLC9A6, SLCO2A1, SMAD2, SMAD3, SMAD4, SMAD6, SMARCA2, SMARCA4, SMARCAD1, SMARCAL1, SMARCB1, SMARCC2, SMARCE1, SMC1A, SMC3, SMCHD1, SMO, SMOC1, SMPD1, SMPD4, SMS, SNAP25, SNCA, SNRNP200, SNX10, SNX14, SOD1, SON, SORL1, SOS1, SOS2, SOX10, SOX11, SOX5, SOX6, SOX9, SPAST, SPATA7, SPECC1L, SPEG, SPG11, SPG7, SPINK1, SPINK5, SPOP, SPR, SPRED1, SPTA1, SPTAN1, SPTB, SPTBN2, SPTBN4, SPTLC1, SQSTM1, SRCAP, SRP54, SRP72, SSBP1, ST3GAL3, ST3GAL5, STAG1, STAG2, STAG3, STAMBP, STAR, STAT1, STAT2, STAT3, STIL, STIM1, STING1, STK11, STK33, STRA6, STRADA, STRC, STS, STUB1, STX1B, STXBP1, STXBP2, SUCLA2, SUFU, SULT2B1, SUMF1, SURF1, SUZ12, SVIL, SYN1, SYNE1, SYNE2, SYNGAP1, SYNJ1, SYT1, SZT2, TAB2, TAF1, TAF6, TANGO2, TARDBP, TAT, TBC1D24, TBC1D4, TBCD, TBCE, TBCK, TBK1, TBL1XR1, TBR1, TBX1, TBX19, TBX22, TBX3, TBX4, TBX5, TBXAS1, TCAP, TCF12, TCF20, TCF3, TCF4, TCIRG1, TCOF1, TCTN2, TCTN3, TDP1, TECTA, TEK, TELO2, TENM4, TERT, TET3, TF, TFAP2A, TFAP2B, TFG, TFR2, TG, TGFB1, TGFB2, TGFB3, TGFBI, TGFBR1, TGFBR2, TGIF1, TGM1, TGM5, TGM6, TH, THAP1, THBD, THOC2, THPO, THRA, THRB, TIA1, TIMM50, TIMM8A, TINF2, TJP2, TK2, TLK2, TMBIM1, TMC1, TMEM107, TMEM126B, TMEM127, TMEM231, TMEM237, TMEM43, TMEM67, TMEM70, TMIE, TMPRSS3, TMPRSS6, TMTC3, TNC, TNFAIP3, TNFRSF11A, TNFRSF13B, TNFRSF1A, TNNT2, TNNT3, TNR, TNXB, TOE1, TOGARAM1, TONSL, TOP3A, TOR1AIP1, TP53, TP63, TPK1, TPM1, TPM2, TPM3, TPO, TPP1, TPRKB, TRAF3IP2, TRAPPC11, TRAPPC2, TRAPPC9, TRDN, TREM2, TREX1, TRIM2, TRIM32, TRIM37, TRIO, TRIOBP, TRIP11, TRIP12, TRIP13, TRIP4, TRMT1, TRMU, TRNT1, TRPC6, TRPM1, TRPM4, TRPM6, TRPS1, TRPV3, TRPV4, TRPV6, TRRAP, TSC1, TSC2, TSEN15, TSEN2, TSEN54, TSFM, TSHR, TSPAN12, TSPEAR, TTC12, TTC19, TTC21A, TTC21B, TTC7A, TTC8, TTLL5, TTN, TTR, TUBA1A, TUBA4A, TUBB, TUBB1, TUBB2A, TUBB2B, TUBB3, TUBB4A, TUBB8, TUBGCP4, TUBGCP6, TUFM, TULP1, TWIST1, TWIST2, TWNK, TYMP, TYR, TYROBP, TYRP1, U2AF1, UBA1, UBE3A, UBE3B, UBIAD1, UBR1, UBTF, UGDH, UGT1A1, UGT1A10, UGT1A3, UGT1A4, UGT1A5, UGT1A7, UGT1A8, UGT1A9, UMOD, UNC13D, UNC80, UPF3B, UQCRB, UROC1, UROD, UROS, USB1, USH1C, USH1G, USH2A, USP19, USP45, USP53, USP7, USP8, USP9X, VAMP1, VAMP2, VARS1, VARS2, VCL, VCP, VDR, VHL, VIPAS39, VKORC1, VLDLR, VMA21, VPS13A, VPS13B, VPS13C, VPS13D, VPS33B, VPS53, VRK1, VSX1, VWA3B, VWF, WARS1, WARS2, WAS, WASHC5, WDR1, WDR19, WDR26, WDR4, WDR45, WDR62, WDR73, WDR81, WFS1, WNK4, WNT10B, WNT5A, WRAP53, WRN, WT1, WWOX, XDH, XIAP, XIRP1, XPR1, XRCC4, XYLT1, YAP1, YARS2, YY1, ZAP70, ZBTB18, ZBTB20, ZBTB24, ZC4H2, ZDHHC9, ZEB2, ZFP57, ZFPM2, ZFYVE26, ZIC2, ZIC3, ZMIZ1, ZMPSTE24, ZMYND10, ZMYND11, ZNF142, ZNF148, ZNF292, ZNF335, ZNF408, ZNF423, ZNF469, ZNF711
